Source: Rummagene, which extracts columns of genes from supplementary tables. Genes are given as human symbols even where the study used another organism, and not in the table's order.

Genes (121): AGRN, ALG14, ALG2, ANO5, ATP2A1, B3GALNT2, B4GAT1, BAG3, BIN1, CACNA1S, CAPN3, CAV3, CCDC78, CFL2, CHAT, CHKB, CHRNA1, CHRNB1, CHRND, CHRNE, CLCN1, CNTN1, COL12A1, COL6A1, COL6A2, COL6A3, COLQ, CPT2, CRPPA, CRYAB, DAG1, DES, DMD, DNAJB6, DNM2, DOK7, DPAGT1, DPM1, DPM2, DPM3, DYSF, EMD, FHL1, FKBP14, FKRP, FKTN, FLNC, GAA, GFPT1, GMPPB, GNE, GYS1, HNRNPA2B1, HNRNPDL, ITGA7, KBTBD13, KCNJ2, KLHL40, KLHL41, LAMA2, LAMB2, LAMP2, LARGE1, LDB3, LIMS2, LMNA, LMOD3, LRP4, MATR3, MEGF10, MTM1, MUSK, MYF6, MYH2, MYH7, MYL2, MYOT, MYPN, NEB, PLEC, PNPLA2, POMGNT1, POMGNT2, POMK, POMT1, POMT2, PREPL, RAPSN, RXYLT1, RYR1, SCN4A, SELENON, SGCA, SGCB, SGCD, SGCG, SLC5A7, SMCHD1, SMN1, SMN2, SNAP25, SQSTM1, STAC3, STIM1, SUN1, SUN2, SYNE1, SYNE2, TCAP, TIA1, TMEM43, TNNT1, TNPO3, TOR1AIP1, TPM2, TPM3, TRAPPC11, TRIM32, TTN, VCP, VMA21
Column: 40478_2023_1518_MOESM2_ESM.xlsx-Table_1_-_Genes_analyzed-ACTA1
Caption: Sequencing of 1**2**  Additional file 2 Table 1 Genes tested. Table 2 Proteins detected in nemaline rod areas. Table 3 Proteins with different abundance in nemaline rod vs rod-free areas. Table 4 Proteins with different abundance in nemaline rod areas in SLONM vs iNM. Table 5 Proteins with different abundance in rod-free areas in SLONM vs iNM

Genes (1236): A1BG, A2M, A2ML1, AAMDC, ABLIM1, ABLIM2, ACAA2, ACADM, ACADS, ACADVL, ACAT1, ACO1, ACO2, ACOT1, ACOT9, ACSL1, ACSL3, ACTA1, ACTA2, ACTB, ACTBL2, ACTC1, ACTG1, ACTN1, ACTN2, ACTN3, ACTN4, ACTR1A, ACTR2, ACTR3, ADCY3, ADPRHL1, ADRM1, ADSL, ADSS1, AFG3L2, AFM, AGA, AGL, AGT, AHCY, AHNAK, AHSG, AIFM1, AIMP2, AK1, AKAP9, AKR1B1, AKR1C1, AKR1C3, ALB, ALDH1A1, ALDH1B1, ALDH2, ALDH3A2, ALDH4A1, ALDH5A1, ALDH9A1, ALDOA, ALDOC, ALMS1, ALOX12B, ALOXE3, ALPK3, AMBP, AMPD1, AMY1A, ANAPC10, ANGPT4, ANK1, ANK3, ANKRD1, ANKRD2, ANKRD62, ANXA1, ANXA11, ANXA2, ANXA4, ANXA5, ANXA6, ANXA7, ANXA8, APEH, APOA1, APOA2, APOB, APOBEC2, APOC3, APOD, APOL2, ARF5, ARG1, ARL6IP5, ASAH1, ASPH, ASPRV1, ATAD3A, ATIC, ATP1A1, ATP1A2, ATP1B1, ATP1B4, ATP2A1, ATP2A2, ATP2A3, ATP5F1A, ATP5F1B, ATP5F1C, ATP5F1D, ATP5ME, ATP5MF, ATP5MG, ATP5MK, ATP5PB, ATP5PD, ATP5PF, ATP5PO, ATR, AZGP1, AZU1, B2M, BAG3, BANF1, BAZ2A, BCAP31, BCKDHA, BCL2L13, BIN1, BLMH, BLVRB, BPIFA1, BPIFA2, BSN, BZW2, C1QBP, C3, C4B, C6orf58, CA1, CA2, CA3, CAB39, CACFD1, CACNA1S, CACNA2D1, CACNB1, CALM3, CALML3, CALML5, CALR, CALU, CAMK2A, CAMK2B, CAMK2D, CAMK2G, CAMP, CAND2, CANX, CAP2, CAPG, CAPN1, CAPN2, CAPN3, CAPNS1, CAPZA1, CAPZA2, CAPZB, CASP14, CASQ1, CASQ2, CAST, CAT, CAV1, CAVIN1, CAVIN4, CBR1, CCDC178, CCDC43, CCDC88A, CCT2, CCT3, CCT4, CCT5, CCT6A, CCT8, CD274, CD36, CDC37, CDC42, CDH13, CDSN, CEACAM1, CEP350, CFB, CFH, CFL1, CFL2, CHCHD2, CHCHD3, CHMP4B, CHP1, CILP, CIRBP, CISD1, CIT, CKAP4, CKB, CKM, CKMT2, CLIP1, CLTC, CLU, CMA1, CMBL, CNBP, CNIH4, CNP, CNTRL, COBL, COL15A1, COL1A1, COL1A2, COL4A1, COL4A2, COL6A1, COL6A2, COL6A3, COL8A1, COMT, COPS3, COPS4, COPS7A, COQ3, COQ6, COQ7, COQ8A, COQ9, CORO1A, CORO6, COX17, COX4I1, COX5A, COX5B, COX6B1, COX6C, COX7A1, COX7C, COXFA4, CP, CPA4, CPM, CPNE3, CPT1B, CRABP2, CRAT, CRCT1, CREG1, CRIP2, CRNN, CRYAB, CRYM, CRYZ, CS, CSE1L, CSRP3, CST1, CST2, CST3, CST4, CST5, CST6, CSTA, CSTB, CTNNA3, CTSB, CTSD, CTSG, CYB5B, CYB5R1, CYB5R3, CYC1, CYCS, DAD1, DAG1, DARS1, DBI, DCD, DCN, DCTN1, DCTN2, DCXR, DDAH1, DDAH2, DDB1, DDOST, DDT, DDX1, DDX17, DDX19A, DDX39B, DDX3X, DECR1, DEFA3, DENR, DES, DGLUCY, DHRS7, DHRS7B, DHRS7C, DHX9, DLAT, DLD, DLST, DMBT1, DMD, DMKN, DNAH5, DNAJA2, DNAJA4, DNAJB2, DNAJB4, DNAJB6, DNAJC11, DNM1L, DPP3, DPT, DPYSL2, DPYSL3, DSC1, DSC2, DSC3, DSG1, DSP, DTNA, DUSP29, DUSP3, DYNC1H1, DYNC1I2, DYNLRB2, DYSF, ECH1, ECHS1, ECI1, ECI2, ECM1, ECPAS, EEF1A2, EEF1B2, EEF1D, EEF1G, EEF2, EHBP1L1, EHD2, EIF2S1, EIF2S3B, EIF3A, EIF3B, EIF3F, EIF3H, EIF3L, EIF3M, EIF4A1, EIF4A2, EIF4A3, EIF4B, EIF4G1, EIF4H, EIF5A, EIF6, ELMO2, ELN, EMD, ENDOD1, ENDOG, ENO1, ENO2, ENO3, EPDR1, EPHX1, EPPK1, ERAP1, ERCC5, ERLIN2, ESD, ESYT1, ETFA, ETFB, ETFDH, EVPL, EZR, F10, F2, FABP3, FABP4, FABP5, FAM53C, FARP1, FARSA, FASN, FBLN5, FBN1, FBP2, FGA, FGB, FGG, FH, FHL1, FHL3, FHOD1, FIS1, FKBP1A, FKBP3, FKBP5, FLG, FLG2, FLNA, FLNB, FLNC, FN1, FSTL3, FTH1, FTL, FUBP1, FXR1, FYCO1, G3BP2, GALNT18, GAMT, GANAB, GAPDH, GATD3, GBA1, GBE1, GBP1, GBP2, GBP6, GC, GDA, GDI2, GDPD3, GGCT, GGH, GLOD4, GLRX5, GLUD1, GLUL, GNB1, GNB2, GNG5, GOLGA3, GOLGA8B, GOT1, GOT2, GPD1, GPD1L, GPD2, GPI, GPNMB, GPT, GPX1, GRHPR, GRN, GSDMA, GSN, GSR, GSS, GSTK1, GSTM1, GSTM2, GSTM3, GSTP1, GSTZ1, GYG1, GYS1, H2AC20, H2AC6, H2BC17, H2BC21, H2BC4, H3C15, H4C1, HADH, HADHA, HADHB, HAGH, HAL, HARS1, HAS2, HBA1, HBB, HBD, HBG1, HDGF, HDLBP, HEATR5A, HEBP2, HHATL, HIBADH, HIBCH, HINT1, HINT2, HK1, HNRNPA1, HNRNPA2B1, HNRNPA3, HNRNPC, HNRNPD, HNRNPH1, HNRNPH2, HNRNPH3, HNRNPK, HNRNPL, HNRNPM, HNRNPU, HOMER3, HP, HP1BP3, HPX, HRC, HRG, HRNR, HSD17B10, HSD17B4, HSDL2, HSP90AA1, HSP90AB1, HSP90B1, HSPA1A, HSPA1L, HSPA2, HSPA4, HSPA5, HSPA6, HSPA8, HSPA9, HSPB1, HSPB2, HSPB3, HSPB6, HSPB7, HSPB8, HSPD1, HSPE1, HSPG2, HUWE1, IDE, IDH1, IDH2, IDH3A, IDI2, IFI30, IL1RN, IL36G, IMMT, IMPA2, IPO5, IQGAP1, IREB2, ITGA7, ITIH1, ITIH2, ITIH4, ITSN1, IVL, JCHAIN, JPH1, JPH2, JSRP1, JUP, KATNAL2, KBTBD8, KDM5B, KIF20B, KIF22, KIF5B, KLHDC1, KLHL23, KLHL40, KLHL41, KLK10, KLK6, KLK7, KNG1, KPLCE, KPNA3, KPNA4, KPNA5, KPNB1, LAMA2, LAMB1, LAMB2, LAMC1, LAMP1, LAMP2, LAP3, LASP1, LCE1A, LCE1B, LCE1C, LCE1F, LCE2A, LCE2C, LCE3D, LCE5A, LCE6A, LCN1, LCN2, LCP1, LDB3, LDHA, LDHB, LDHD, LEMD2, LGALS1, LGALS3, LGALS3BP, LGALS7, LGALSL, LMCD1, LMNA, LMNB2, LMO7, LMOD2, LMOD3, LNPK, LONP1, LORICRIN, LPL, LRFN4, LRG1, LRP3, LRPPRC, LRRC15, LRRC47, LTBP1, LTF, LUM, LY6D, LYPD3, LYZ, MACO1, MACROD1, MACROH2A1, MAOB, MAP2K3, MAP4, MAPK1, MAPRE1, MAPRE2, MAPRE3, MAPT, MAST2, MATR3, MB, MCCC2, MCU, MDH1, MDH2, ME1, MFAP5, MFF, MGST3, MIF, MIMS1, MLF2, MLIP, MORC2, MPC2, MPO, MSN, MTAP, MTHFD1, MUC16, MUC5B, MUCL1, MUSTN1, MXRA7, MYBPC1, MYBPC2, MYBPH, MYH1, MYH10, MYH11, MYH13, MYH14, MYH15, MYH2, MYH3, MYH4, MYH6, MYH7, MYH7B, MYH8, MYH9, MYL1, MYL10, MYL11, MYL12A, MYL2, MYL3, MYL4, MYL5, MYL6, MYL6B, MYLK2, MYLK3, MYO18A, MYO18B, MYO3A, MYO5A, MYOCD, MYOM1, MYOM2, MYOM3, MYOT, MYOZ1, MYOZ2, MYOZ3, MYPN, NACA, NAGK, NAP1L1, NAP1L4, NCAPD3, NCCRP1, NDRG2, NDUFA10, NDUFA12, NDUFA13, NDUFA2, NDUFA6, NDUFA7, NDUFA8, NDUFA9, NDUFAB1, NDUFB1, NDUFB10, NDUFB11, NDUFB4, NDUFB6, NDUFB7, NDUFB8, NDUFB9, NDUFC2, NDUFS1, NDUFS2, NDUFS3, NDUFS5, NDUFS6, NDUFS7, NDUFS8, NDUFV1, NDUFV2, NEB, NEDD8, NEFL, NES, NEU2, NEXN, NIBAN1, NID1, NID2, NIPSNAP2, NME2, NNT, NOL3, NONO, NPEPPS, NPM1, NRAP, NSFL1C, NT5C3A, NUCLEOLIN, NUDT5, NUMA1, OBSCN, OGDH, OLA1, OPRPN, OPTN, ORC4, ORM1, OTUB1, OXCT1, P4HB, PABPC1, PACSIN3, PADI2, PAICS, PALMD, PARK7, PARP1, PBXIP1, PCBD1, PCBP1, PCBP2, PCMT1, PCYOX1, PDCD6IP, PDE4A, PDE4DIP, PDHA1, PDHB, PDHX, PDIA3, PDIA6, PDLIM1, PDLIM3, PDLIM5, PDLIM7, PEBP1, PEPD, PFKL, PFKM, PFN1, PFN2, PGAM1, PGAM2, PGD, PGK1, PGM1, PGM5, PGP, PGRMC2, PHB1, PHB2, PHEX, PHKA1, PHKB, PHKG1, PHLDB2, PHPT1, PI3, PIGR, PIK3CG, PIN1, PIP, PIP5K1C, PKIA, PKM, PKP1, PKP3, PLBD1, PLCB4, PLCD4, PLEC, PLG, PLIN3, PLIN4, PLIN5, PLN, PLP2, PMEL, PNP, POF1B, PON1, POSTN, POTEI, PPIA, PPL, PPP1CB, PPP1R12B, PPP1R14C, PPP1R3A, PPP2CB, PPP2R1A, PRB2, PRB3, PRDX1, PRDX2, PRDX3, PRDX5, PRDX6, PREP, PRH1, PRKACA, PRKACG, PRKAR1A, PRKAR2A, PRKCSH, PROB1, PRR33, PRR4, PRSS3, PRTN3, PSMA1, PSMA2, PSMA3, PSMA5, PSMA6, PSMA7, PSMB1, PSMB2, PSMB3, PSMB4, PSMB5, PSMB6, PSMB8, PSMB9, PSMC1, PSMC2, PSMC3, PSMC4, PSMC5, PSMC6, PSMD1, PSMD11, PSMD12, PSMD2, PSMD3, PSMD4, PSMD7, PTMA, PTPDC1, PURA, PYGB, PYGM, QARS1, QDPR, RAB10, RAB11A, RAB21, RAB5B, RAB7A, RACK1, RAD23A, RAD23B, RAD54L2, RAN, RARS1, RBM3, RBMX, RBP4, RCN1, RCN2, RDX, REEP5, RHOA, RNASE7, RNH1, RPL10A, RPL10L, RPL12, RPL13, RPL13A, RPL14, RPL18, RPL19, RPL23A, RPL26, RPL28, RPL30, RPL34, RPL3L, RPL4, RPL6, RPL7, RPL7A, RPL8, RPLP0, RPLP1, RPLP2, RPN1, RPN2, RPS10, RPS11, RPS14, RPS17, RPS18, RPS21, RPS28, RPS3, RPS3A, RPS4X, RPS5, RPS7, RPS8, RPSA, RRAD, RTCB, RTN2, RTN4, RYR1, RYR2, S100A1, S100A10, S100A11, S100A12, S100A14, S100A16, S100A3, S100A6, S100A7, S100A8, S100A9, S100P, SAMD9L, SAMM50, SART3, SBSN, SCARB2, SCFD1, SCRN2, SDHA, SDHB, SDR9C7, SEC22B, SEC23A, SEC61A2, SELENBP1, SERBP1, SERPINA1, SERPINA12, SERPINA3, SERPINB1, SERPINB12, SERPINB2, SERPINB3, SERPINB4, SERPINB5, SERPINB6, SERPINB7, SERPINB8, SERPINC1, SET, SETD7, SFN, SFPQ, SGCA, SGCB, SGCD, SGCG, SH3BGR, SH3BGRL3, SH3GLB1, SKIL, SLC25A11, SLC25A12, SLC25A3, SLC25A4, SLC25A6, SLC2A4, SLC4A1, SLMAP, SLPI, SLURP1, SLURP2, SMC5, SMR3B, SMTNL1, SMTNL2, SMYD1, SNRPF, SNRPG, SNTA1, SNTB1, SNX3, SOD1, SOD2, SPAG5, SPEG, SPINK5, SPR, SPRR1A, SPRR1B, SPRR2B, SPRR2D, SPRR2E, SPRR2G, SPRR3, SPTAN1, SPTB, SPTBN1, SPTBN2, SQSTM1, SRGAP2B, SRL, SRSF2, SRSF3, SRSF7, SSBP1, SSPN, SSR4, STAC3, STAT1, STBD1, STIM1, STIP1, STOML2, STS, STUB1, STYXL2, SUCLA2, SUCLG1, SUN2, SVIL, SVOPL, SYNC, SYNE2, SYNJ2BP, SYNM, SYNPO, SYNPO2, SYNPO2L, SYPL1, SYPL2, TAF1, TAGLN2, TALDO1, TAP1, TAP2, TAPBP, TCAP, TCP1, TF, TGFBI, TGM1, TGM3, TGM5, THBS4, TIMM50, TIMM8A, TIMM8B, TKT, TLN1, TLN2, TMED10, TMED9, TMEM109, TMEM38A, TMEM43, TMEM9B, TMOD1, TMOD4, TMSB4X, TMT1A, TNNC1, TNNC2, TNNI1, TNNI2, TNNT1, TNNT2, TNNT3, TNXB, TOLLIP, TOM1, TOMM22, TPI1, TPM1, TPM2, TPM3, TPM4, TPP1, TPPP3, TPR, TPSD1, TPT1, TRA2B, TRAP1, TRDN, TRIM29, TRIM54, TRIM72, TSC22D4, TST, TTC21B, TTN, TTR, TUBA1A, TUBA1B, TUBA4A, TUBA8, TUBB, TUBB2A, TUBB3, TUBB4B, TUBB6, TUBB8, TUFM, TWF2, TXLNB, TXN, TYMP, UBA1, UBA52, UBE2N, UBE2R2, UBXN1, UCHL1, UGP2, UNC45B, UPRT, UQCC3, UQCRB, UQCRC1, UQCRC2, UQCRFS1, UQCRH, UQCRQ, USO1, USP14, USP5, USP7, VAMP3, VAPA, VAPB, VCL, VCP, VDAC1, VDAC2, VDAC3, VIM, VSIG8, VTA1, VTN, WARS1, WDR1, WDR62, WFDC12, XIRP1, XIRP2, XPO1, XRCC5, XRCC6, YBX1, YBX3, YOD1, YWHAB, YWHAE, YWHAG, YWHAH, YWHAQ, YWHAZ, ZBTB25, ZG16B, ZNF648
Column: 40478_2023_1518_MOESM2_ESM.xlsx-Table_2_-_Rod_area_proteins-GeneSymbol

Genes (132): ABLIM2, ACTN1, ACTN2, ADSS1, ALPK3, ANGPT4, ATP1A2, CAP2, CAV1, CAVIN1, CAVIN4, CDH13, CIRBP, COL1A1, COL1A2, COL3A1, COL4A1, COL4A2, COL6A1, COL6A2, COL6A3, CRYAB, CSE1L, CST4, CSTB, DCN, DDX17, DDX39B, DES, DMD, DNAJB2, DNAJB6, DTNA, EHD2, EIF5A, EMD, ENDOD1, FABP4, FBLN5, FBN1, FUBP1, GNB1, H2AC20, H2AC6, H2BC21, H3C15, H4C1, HEBP2, HNRNPA1, HNRNPA2B1, HNRNPC, HNRNPD, HNRNPH1, HNRNPH3, HNRNPK, HNRNPM, HNRNPU, HSP90B1, HSPA9, HSPG2, LAMA2, LAMB2, LDB3, LMNA, LMNB2, LRFN4, LRRC15, MACROH2A1, MAP4, MATR3, MLIP, MYBPC1, MYH13, MYH14, MYH7, MYL2, MYOM1, MYOM2, MYOM3, MYOT, MYOZ1, MYOZ3, NACA, NES, NID1, NID2, NONO, NPM1, NUCLEOLIN, PACSIN3, PARK7, PDLIM3, PDLIM5, PDLIM7, PEBP1, PLIN4, PRB2, PRR33, PSMA2, RAD23B, RBMX, RPL18, RPL4, RPSA, RTCB, SBSN, SEC22B, SERPINB5, SGCA, SGCB, SGCG, SH3BGRL3, SNTA1, SPTAN1, SPTB, SQSTM1, SRSF3, STBD1, SYNC, SYNPO, SYNPO2, TMOD4, TPP1, TPT1, TRA2B, TRIM54, TTN, TUBA1B, TUBA4A, UBA52, VIM, VSIG8
Column: 40478_2023_1518_MOESM2_ESM.xlsx-Table_3_-_Rod_vs_rod-free_areas-GeneSymbol

Genes (47): AKAP9, ALDH2, B2M, COQ7, DPYSL3, FHOD1, GAPDH, GLUD1, GOLGA8B, HIBADH, HNRNPH2, HPX, HSPA6, HSPD1, LDB3, LMCD1, MAPT, MYH14, MYH7, MYL12A, MYL3, MYL5, MYOT, NRAP, PDLIM7, PGM5, PGP, PHKA1, PIN1, PLCD4, PRDX6, PRR33, RARS1, RPL8, RPS28, SERPINA1, SOD2, SRGAP2B, SSBP1, SVIL, SYNPO2, TCAP, TRIM54, TTR, UBA52, VDAC1, YBX3
Column: 40478_2023_1518_MOESM2_ESM.xlsx-Table_4_-_R_areas_SLONM_vs_iNM-GeneSymbol

Genes (10): ENO2, MYH2, MYH4, MYL11, PDLIM1, PHKG1, SERPINB1, TNNC2, TNNI2, TUBB
Column: 40478_2023_1518_MOESM2_ESM.xlsx-Table_5_-_RF_areas_SLONM_vs_iNM-GeneSymbol

Genes (12): ACTA1, ADSS1, CFL2, KBTBD13, KLHL40, KLHL41, LMOD3, MYPN, NEB, RYR1, TNNT1, TPM2
Column: 40478_2023_Article_1518.nxml--Unnamed_0
Caption: genetically heterogeneous group of myopathies so far known to be caused by mutations in **1**  Classification of nemaline myopathiesiNMNEBACTA1TPM2TNNT1KBTBD13CFL2KLHL40KLHL41LMOD3MYPNRYR1ADSSL1

Paper: PMC9878979
